Source: Rummagene, which extracts columns of genes from supplementary tables. Genes are given as human symbols even where the study used another organism, and not in the table's order.

Genes (135): ACADVL, AMPD2, ANPEP, APOBEC3A, APOBR, ARF1, ARF3, ARF5, ARFGAP2, ARHGDIA, ARL8A, ARPC4, ASAH1, ATF6B, ATP5IF1, ATP6V0B, BCL2L2-PABPN1, BIN2, CANX, CAPNS1, CAPZA2, CCL5, CCNY, CD14, CERS2, CFL1, CFLAR, CHMP4B, CLTB, COPZ1, COX8A, CSDE1, CTNNB1, CTSC, CYFIP2, DBNL, DENND3, DUSP22, DYSF, ECE1, EFHD2, ERH, FCGR2A, FCN1, FKBP1A, FKBP8, FMNL1, FPR1, GLIPR2, GLT1D1, GNAI2, GNB1, GPBP1L1, GPX1, GRB2, GSR, GTF2I, GUK1, HIGD2A, HLA-E, HNRNPH1, HSD17B11, IMPDH1, JPT1, LCP2, LGALS9, LILRB2, LSP1, LYPLA2, LYZ, MAPKAPK3, MKNK2, MLX, NAP1L4, NFE2, NQO2, NUDT16, NXF1, OS9, OSTF1, P2RY13, PACSIN2, PADI4, PDCD4, PDLIM7, PLCB2, PLEKHO1, PRR14, PSAP, PSMB1, PSTPIP1, PTGES3, QPCT, QSOX1, RAB1B, RAB31, RAP1B, RBPJ, RHOA, RNASEK, RNF103-CHMP3, RPL29, RTN3, SERPINB6, SET, SETX, SF3B1, SORL1, SRGN, SRSF11, STAT1, STAT3, SUN2, TDP2, TIMP2, TLN1, TMSB4X, TNFSF10, TNFSF13, TNFSF13B, TNIP1, TREM1, TSC22D4, TUBA1A, TUBA4A, TUBB4B, UBAC2, UBE2D3, UNC119, USP10, VMP1, VNN2, WDR1, YIPF1, YKT6
Column: Table_2.xlsx-APA-Unnamed_1
Caption: Click here for additional data file

Genes (776): ABCF3, ABHD16A, ABTB1, ACAA1, ACADVL, ACAP1, ACSL1, ACTB, ACTG1, ADAM8, ADGRE5, ADGRG3, ADM, AGER, AGTRAP, AKAP8L, AKT2, ALDOA, AMPD2, ANAPC16, ANKHD1, ANKRD10, ANKRD13D, ANKZF1, ANP32E, ANXA11, ANXA2, AOAH, AP1G2, AP5Z1, APBB3, APEX1, APH1B, APLP2, APOBR, ARAP1, ARF5, ARFGAP1, ARHGAP26, ARHGAP30, ARHGAP4, ARHGAP9, ARHGDIA, ARHGEF1, ARHGEF40, ARL6IP4, ARPC1B, ARPC2, ARPC4, ARRB2, ARRDC1, ASAH1, ATG16L2, ATG3, ATOSB, ATP5MK, ATP6AP1, ATP6V0B, ATP6V1B2, ATXN2L, AUP1, B2M, BACC1, BAG1, BAG6, BAP1, BAX, BBIP1, BBLN, BCKDK, BCL2A1, BCL6, BCL7B, BECN1, BID, BLVRA, BNIP2, BOD1, BPI, BRD2, BSCL2, BTN3A2, BUD23, C12orf57, C1RL, CALCOCO1, CALM1, CALM3, CALML4, CAMK1, CAMKK2, CAPG, CARD8, CARS2, CASP1, CASP4, CAST, CBR4, CCDC32, CCDC88B, CCM2, CCNDBP1, CCNL1, CCNL2, CCS, CD151, CD164, CD300A, CD300LF, CD37, CD3D, CD44, CD47, CD55, CD58, CD59, CDC42, CDC42SE1, CDK5RAP3, CEACAM3, CELF2, CERS5, CFP, CHCHD7, CHD1, CHID1, CHKB, CHMP2A, CHTOP, CHURC1, CIAO1, CIB1, CIRBP, CKLF, CKLF-CMTM1, CLEC4E, CLEC7A, CLK1, CLK3, CLN3, CMC2, CMTM5, CNN2, CNTROB, COG4, COMMD3, COMMD4, COMMD7, COP1, COPS5, COQ8B, CORO1A, COX14, COX4I1, COX7C, CPNE1, CRELD2, CRYL1, CRYZL1, CSF2RA, CSF3R, CSNK1D, CTDNEP1, CUEDC1, CUTA, CUTC, CXXC1, CYBA, CYBC1, CYRIB, DAZAP2, DBNL, DCXR, DDIT3, DDX17, DDX39A, DDX39B, DDX3X, DDX41, DDX5, DECR1, DEF8, DENND5A, DGAT1, DGKZ, DGLUCY, DHDDS, DHRS12, DIABLO, DNAJC19, DNM2, DPEP2, DPM1, DRAM2, DUSP22, DXO, DYNC1I2, DYSF, EAF2, EEF1D, EEF1G, EGLN2, EIF1, EIF3K, EIF4A1, EIF4A2, EIF4E2, EIF4G1, EIF4G2, EIF4H, EIF5A, ELOB, ELOC, ELP5, EML3, EPSTI1, ERCC1, ERP29, ETFA, EVI2A, EWSR1, EXOSC8, EXOSC9, FAM193B, FAM228B, FAS, FASTK, FBXW5, FCER1G, FCGR2A, FCGR2B, FCGRT, FES, FGD3, FGFR1OP2, FIBP, FIS1, FKBP1A, FLAD1, FLII, FLNA, FLOT1, FLOT2, FMNL1, FOLR3, FOS, FTH1, FUZ, FXYD5, FYB1, G6PD, GALT, GBP2, GCA, GCH1, GET4, GFUS, GHDC, GIT2, GK, GLIPR1, GLUL, GLYR1, GMFG, GMIP, GMPR2, GNAS, GNB1, GNG2, GNLY, GOLGA4, GPAT4, GPR108, GPS1, GPS2, GPSM3, GPX4, GRAMD1A, GRINA, GRK2, GRN, GSDMD, GSK3B, GSTK1, GTPBP2, GUK1, H2AZ1, H3-3B, HAT1, HAUS4, HAX1, HBB, HCK, HCLS1, HDAC1, HDAC3, HEXA, HEXB, HIKESHI, HLA-A, HLA-C, HLA-DMA, HLA-DRA, HLA-F, HM13, HMG20B, HMGN1, HMOX2, HNRNPA2B1, HNRNPC, HNRNPD, HNRNPDL, HNRNPH1, HNRNPH3, HPS1, HSPA8, HTRA2, ICAM3, IDH3B, IFI16, IFI44, IFITM2, IFNGR1, IL2RG, IL32, IL4R, IMPDH1, IRAG2, IRF1, IRF3, ISG20, ITCH, ITGAX, ITGB2, ITGB7, ITIH4, ITPA, JAML, JTB, KANSL2, KAT8, KCNJ15, KDM6A, KIAA0586, KIF22, KLC1, KXD1, LAIR1, LAMP2, LAMTOR3, LAMTOR5, LAT, LAT2, LCK, LDHA, LGALS9, LILRA2, LILRA5, LILRB3, LILRB4, LIN37, LIN7A, LITAF, LMAN2, LMNB1, LRCH4, LRR1, LSM14A, LST1, LTA4H, LTB, LUC7L3, LY6E, LYPLAL1, LYRM1, MAEA, MAN2B1, MAN2C1, MAP2K2, MAP7D1, MAPK14, MAPK3, MARCHF2, MARCHF7, MARK2, MARK3, MAX, MCL1, MCRS1, MEMO1, MFF, MFSD1, MGAT4B, MGST2, MICAL1, MIIP, MILR1, MITD1, MKNK1, MKNK2, MKRN1, MLF2, MLX, MOV10, MPDU1, MPHOSPH8, MPPE1, MPZ, MR1, MRPL28, MRPL52, MRPS18C, MS4A6A, MSL1, MSL3, MTG2, MTMR14, MTMR3, MUS81, MYL12A, MYL6, MYO1F, MYO1G, MYO9B, N4BP1, NAA10, NACA, NADSYN1, NAGK, NAP1L1, NAPRT, NARF, NCF1, NDUFAF1, NDUFB1, NDUFB10, NDUFS2, NDUFV1, NEDD8, NEDD8-MDP1, NFKBIA, NFYC, NIT1, NLRC5, NLRP12, NME1-NME2, NMI, NOL8, NONO, NOP56, NPL, NPM1, NPRL2, NQO2, NR2C2AP, NSFL1C, NSMAF, NSUN5, NT5C, NT5C3A, NUBP1, NUDT22, NUMA1, NUP214, NUP85, NUTF2, NXF1, OASL, OAZ1, OS9, OSCAR, OTULINL, PABPC1, PAK1, PAPOLA, PARP12, PARP6, PARP8, PARVG, PBDC1, PCBP2, PDCD10, PDCD5, PDCD6, PET100, PFDN5, PGD, PGGHG, PGLS, PHB2, PHC2, PHF21A, PHPT1, PICALM, PILRA, PIN1, PIP4P1, PIP4P2, PKN1, PLAAT4, PLCB2, PLD3, PLEKHB2, PLEKHJ1, PLSCR1, PNISR, POLE4, POLL, POLR2G, PPHLN1, PPP1CA, PPP1R11, PPP1R12C, PPP2R5C, PPP4C, PPP6R2, PRCC, PRDX5, PRELID1, PRKCB, PRMT2, PRMT5, PROK2, PRP4K, PRPF3, PRR13, PRRC2A, PSAP, PSMA3, PSMA4, PSMB4, PSMB8, PSMD13, PSMD4, PSMD6, PSME1, PSME2, PTOV1, PTPMT1, PTPN2, PTPN6, QARS1, RAB18, RAB5C, RAB5IF, RAB7A, RABGAP1L, RACK1, RALB, RALY, RAP1B, RASGRP4, RBIS, RBM23, RBM25, RBM39, RBM5, RBM8A, RELA, RESF1, RGL2, RGL4, RGS14, RGS2, RHOA, RHOT2, RIPK3, RIPOR2, RMC1, RNASET2, RNF10, RNF13, RNF181, RNF31, RNH1, RNPEP, RPL10, RPL13, RPL13A, RPL15, RPL17, RPL18, RPL21, RPL22L1, RPL28, RPL41, RPL9, RPLP0, RPLP1, RPS11, RPS12, RPS15A, RPS16, RPS2, RPS24, RPS3, RPS3A, RPS6KA1, RPS6KB2, RPS7, RPS9, RSRP1, RSU1, RUFY1, SAE1, SAP30BP, SARAF, SAT2, SCRN2, SCYL1, SDCBP, SDF4, SDHAF2, SEC11A, SECTM1, SELENOT, SERF2, SERPINA1, SETX, SF3A2, SFT2D1, SH3TC1, SHISA5, SHKBP1, SIGIRR, SIGLEC7, SIRPB2, SKIC2, SLC11A1, SLC12A9, SLC25A3, SLC25A37, SLC35D2, SLC35H1, SLC39A3, SLC44A2, SLC50A1, SMARCD3, SMIM29, SMNDC1, SNF8, SNRNP70, SNRPC, SNU13, SNX11, SNX6, SP100, SPG21, SRP14, SRRM2, SRSF3, SRSF5, SRSF6, SRSF7, SSR2, SSR4, STAT1, STAU2, STK11, STK16, STOML2, STRN4, STX4, STXBP2, STYXL1, SUGP1, SULF2, SUMF2, SUN2, SUPT4H1, SUSD3, SYTL1, TAF1D, TAFAZZIN, TAGAP, TALDO1, TAP1, TARDBP, TATDN3, TBC1D2, TBC1D22A, TBCA, TBXAS1, TCF25, TCIRG1, TECR, THEMIS2, THOC5, THYN1, TIAL1, TIMM8B, TKT, TMBIM4, TMC6, TMEM106C, TMEM11, TMEM120A, TMEM126A, TMEM167A, TMEM183A, TMEM222, TMEM234, TMEM273, TMEM41B, TMEM70, TMEM91, TMUB2, TNFRSF10C, TNFSF10, TNFSF12, TNIP1, TNK2, TOM1, TOR3A, TOX4, TP53I11, TP53I3, TPM1, TRAF3IP3, TREM1, TRIM22, TRIM28, TRNAU1AP, TSC2, TSLIG1, TSPO, TSTD1, TUBA1A, TUBA4A, TXNL1, TYMP, TYROBP, U2AF1L4, UBA3, UBE2B, UBE2D3, UBE2F, UBE2J2, UBL5, UBN1, UBQLN1, UBXN1, UBXN11, UNC119, UPP1, UQCRH, UQCRQ, USF1, USF2, USP15, USP21, USP39, USP4, VCF2, VCP, VIM, VMP1, VNN2, VPS28, VPS29, VRK3, VTI1B, WDR45, WHR1, YPEL5, YWHAB, ZFAND2B, ZFPL1, ZGPAT, ZNF467, ZNF516, ZNF655, ZNHIT1, ZSWIM7, ZSWIM8, ZYX
Column: Table_3.xlsx-alternative_splicing-Unnamed_1
Caption: Click here for additional data file

Genes (777): ABCF3, ABHD16A, ABTB1, ACAA1, ACADVL, ACAP1, ACSL1, ACTB, ACTG1, ADAM8, ADGRE5, ADGRG3, ADM, AGER, AGTRAP, AKAP8L, AKT2, ALDOA, AMPD2, ANAPC16, ANKHD1, ANKRD10, ANKRD13D, ANKZF1, ANP32E, ANXA11, ANXA2, AOAH, AP1G2, AP5Z1, APBB3, APEX1, APH1B, APLP2, APOBR, ARAP1, ARF5, ARFGAP1, ARHGAP26, ARHGAP30, ARHGAP4, ARHGAP9, ARHGDIA, ARHGEF1, ARHGEF40, ARL6IP4, ARPC1B, ARPC2, ARPC4, ARRB2, ARRDC1, ASAH1, ATG16L2, ATG3, ATOSB, ATP5MK, ATP6AP1, ATP6V0B, ATP6V1B2, ATXN2L, AUP1, B2M, BACC1, BAG1, BAG6, BAP1, BAX, BBIP1, BBLN, BCKDK, BCL2A1, BCL6, BCL7B, BECN1, BID, BLVRA, BNIP2, BOD1, BPI, BRD2, BSCL2, BTN3A2, BUD23, C12orf57, C1RL, CALCOCO1, CALM1, CALM3, CALML4, CAMK1, CAMKK2, CAPG, CARD8, CARS2, CASP1, CASP4, CAST, CBR4, CCDC32, CCDC88B, CCM2, CCNDBP1, CCNL1, CCNL2, CCS, CD151, CD164, CD300A, CD300LF, CD37, CD3D, CD44, CD47, CD55, CD58, CD59, CDC42, CDC42SE1, CDK5RAP3, CEACAM3, CELF2, CERS5, CFP, CHCHD7, CHD1, CHID1, CHKB, CHMP2A, CHTOP, CHURC1, CIAO1, CIB1, CIRBP, CKLF, CKLF-CMTM1, CLEC4E, CLEC7A, CLK1, CLK3, CLN3, CMC2, CMTM5, CNN2, CNTROB, COG4, COMMD3, COMMD4, COMMD7, COP1, COPS5, COQ8B, CORO1A, COX14, COX4I1, COX7C, CPNE1, CRELD2, CRYL1, CRYZL1, CSF2RA, CSF3R, CSNK1D, CTDNEP1, CUEDC1, CUTA, CUTC, CXXC1, CYBA, CYBC1, CYRIB, DAZAP2, DBNL, DCXR, DDIT3, DDX17, DDX39A, DDX39B, DDX3X, DDX41, DDX5, DECR1, DEF8, DENND5A, DGAT1, DGKZ, DGLUCY, DHDDS, DHRS12, DIABLO, DNAJC19, DNM2, DPEP2, DPM1, DRAM2, DUSP22, DXO, DYNC1I2, DYSF, EAF2, EEF1D, EEF1G, EGLN2, EIF1, EIF3K, EIF4A1, EIF4A2, EIF4E2, EIF4G1, EIF4G2, EIF4H, EIF5A, ELOB, ELOC, ELP5, EML3, EPSTI1, ERCC1, ERP29, ETFA, EVI2A, EWSR1, EXOSC8, EXOSC9, FAM193B, FAM228B, FAS, FASTK, FBXW5, FCER1G, FCGR2A, FCGR2B, FCGRT, FES, FGD3, FGFR1OP2, FIBP, FIS1, FKBP1A, FLAD1, FLII, FLNA, FLOT1, FLOT2, FMNL1, FOLR3, FOS, FTH1, FUZ, FXYD5, FYB1, G6PD, GALT, GBP2, GCA, GCH1, GET4, GFUS, GHDC, GIT2, GK, GLIPR1, GLUL, GLYR1, GMFG, GMIP, GMPR2, GNAS, GNB1, GNG2, GNLY, GOLGA4, GPAT4, GPR108, GPS1, GPS2, GPSM3, GPX4, GRAMD1A, GRINA, GRK2, GRN, GSDMD, GSK3B, GSTK1, GTPBP2, GUK1, H2AZ1, H3-3B, HAT1, HAUS4, HAX1, HBB, HCK, HCLS1, HDAC1, HDAC3, HEXA, HEXB, HIKESHI, HLA-A, HLA-C, HLA-DMA, HLA-DRA, HLA-F, HM13, HMG20B, HMGN1, HMOX2, HNRNPA2B1, HNRNPC, HNRNPD, HNRNPDL, HNRNPH1, HNRNPH3, HPS1, HSPA8, HTRA2, ICAM3, IDH3B, IFI16, IFI44, IFITM2, IFNGR1, IL2RG, IL32, IL4R, IMPDH1, IRAG2, IRF1, IRF3, ISG20, ITCH, ITGAX, ITGB2, ITGB7, ITIH4, ITPA, JAML, JTB, KANSL2, KAT8, KCNJ15, KDM6A, KIAA0586, KIF22, KLC1, KXD1, LAIR1, LAMP2, LAMTOR3, LAMTOR5, LAT, LAT2, LCK, LDHA, LGALS9, LILRA2, LILRA5, LILRB3, LILRB4, LIN37, LIN7A, LITAF, LMAN2, LMNB1, LRCH4, LRR1, LSM14A, LST1, LTA4H, LTB, LUC7L3, LY6E, LYPLAL1, LYRM1, MAEA, MAN2B1, MAN2C1, MAP2K2, MAP7D1, MAPK14, MAPK3, MARCHF2, MARCHF7, MARK2, MARK3, MAX, MCL1, MCRS1, MEMO1, MFF, MFSD1, MGAT4B, MGST2, MICAL1, MIIP, MILR1, MITD1, MKNK1, MKNK2, MKRN1, MLF2, MLX, MOV10, MPDU1, MPHOSPH8, MPPE1, MPZ, MR1, MRPL28, MRPL52, MRPS18C, MS4A6A, MSL1, MSL3, MTG2, MTMR14, MTMR3, MUS81, MYL12A, MYL6, MYO1F, MYO1G, MYO9B, N4BP1, NAA10, NACA, NADSYN1, NAGK, NAP1L1, NAPRT, NARF, NCF1, NDUFAF1, NDUFB1, NDUFB10, NDUFS2, NDUFV1, NEDD8, NEDD8-MDP1, NFKBIA, NFYC, NIT1, NLRC5, NLRP12, NME1-NME2, NMI, NOL8, NONO, NOP56, NPEPL1, NPL, NPM1, NPRL2, NQO2, NR2C2AP, NSFL1C, NSMAF, NSUN5, NT5C, NT5C3A, NUBP1, NUDT22, NUMA1, NUP214, NUP85, NUTF2, NXF1, OASL, OAZ1, OS9, OSCAR, OTULINL, PABPC1, PAK1, PAPOLA, PARP12, PARP6, PARP8, PARVG, PBDC1, PCBP2, PDCD10, PDCD5, PDCD6, PET100, PFDN5, PGD, PGGHG, PGLS, PHB2, PHC2, PHF21A, PHPT1, PICALM, PILRA, PIN1, PIP4P1, PIP4P2, PKN1, PLAAT4, PLCB2, PLD3, PLEKHB2, PLEKHJ1, PLSCR1, PNISR, POLE4, POLL, POLR2G, PPHLN1, PPP1CA, PPP1R11, PPP1R12C, PPP2R5C, PPP4C, PPP6R2, PRCC, PRDX5, PRELID1, PRKCB, PRMT2, PRMT5, PROK2, PRP4K, PRPF3, PRR13, PRRC2A, PSAP, PSMA3, PSMA4, PSMB4, PSMB8, PSMD13, PSMD4, PSMD6, PSME1, PSME2, PTOV1, PTPMT1, PTPN2, PTPN6, QARS1, RAB18, RAB5C, RAB5IF, RAB7A, RABGAP1L, RACK1, RALB, RALY, RAP1B, RASGRP4, RBIS, RBM23, RBM25, RBM39, RBM5, RBM8A, RELA, RESF1, RGL2, RGL4, RGS14, RGS2, RHOA, RHOT2, RIPK3, RIPOR2, RMC1, RNASET2, RNF10, RNF13, RNF181, RNF31, RNH1, RNPEP, RPL10, RPL13, RPL13A, RPL15, RPL17, RPL18, RPL21, RPL22L1, RPL28, RPL41, RPL9, RPLP0, RPLP1, RPS11, RPS12, RPS15A, RPS16, RPS2, RPS24, RPS3, RPS3A, RPS6KA1, RPS6KB2, RPS7, RPS9, RSRP1, RSU1, RUFY1, SAE1, SAP30BP, SARAF, SAT2, SCRN2, SCYL1, SDCBP, SDF4, SDHAF2, SEC11A, SECTM1, SELENOT, SERF2, SERPINA1, SETX, SF3A2, SFT2D1, SH3TC1, SHISA5, SHKBP1, SIGIRR, SIGLEC7, SIRPB2, SKIC2, SLC11A1, SLC12A9, SLC25A3, SLC25A37, SLC35D2, SLC35H1, SLC39A3, SLC44A2, SLC50A1, SMARCD3, SMIM29, SMNDC1, SNF8, SNRNP70, SNRPC, SNU13, SNX11, SNX6, SOD2, SP100, SPG21, SRP14, SRRM2, SRSF3, SRSF5, SRSF6, SRSF7, SSR2, SSR4, STAT1, STAU2, STK11, STK16, STOML2, STRN4, STX4, STXBP2, STYXL1, SUGP1, SULF2, SUMF2, SUN2, SUPT4H1, SUSD3, SYTL1, TAF1D, TAGAP, TALDO1, TAP1, TARDBP, TATDN3, TBC1D2, TBC1D22A, TBCA, TBXAS1, TCF25, TCIRG1, TECR, THEMIS2, THOC5, THYN1, TIAL1, TIMM8B, TKT, TMBIM4, TMC6, TMEM106C, TMEM11, TMEM120A, TMEM126A, TMEM167A, TMEM183A, TMEM222, TMEM234, TMEM273, TMEM41B, TMEM70, TMEM91, TMUB2, TNFRSF10C, TNFSF10, TNFSF12, TNIP1, TNK2, TOM1, TOR3A, TOX4, TP53I11, TP53I3, TPM1, TRAF3IP3, TREM1, TRIM22, TRIM28, TRNAU1AP, TSC2, TSLIG1, TSPO, TSTD1, TUBA1A, TUBA4A, TXNL1, TYMP, TYROBP, U2AF1L4, UBA3, UBE2B, UBE2D3, UBE2F, UBE2J2, UBL5, UBN1, UBQLN1, UBXN1, UBXN11, UNC119, UPP1, UQCRH, UQCRQ, USF1, USF2, USP15, USP21, USP39, USP4, VCF2, VCP, VIM, VMP1, VNN2, VPS28, VPS29, VRK3, VTI1B, WDR45, WHR1, YPEL5, YWHAB, ZFAND2B, ZFPL1, ZGPAT, ZNF467, ZNF516, ZNF655, ZNHIT1, ZSWIM7, ZSWIM8, ZYX
Column: Table_3.xlsx-alternative_splicing-Unnamed_2
Caption: Click here for additional data file

Paper: PMC8578971
